Source: Rummagene, which extracts columns of genes from supplementary tables. Genes are given as human symbols even where the study used another organism, and not in the table's order.

Genes (9): BAG6, C6orf47, CLIC1, F2, F3, F5, GPANK1, PRB3, RLN2
Column: jeehp-20-18-suppl2.pdf-2-E7
Caption: not reflected in this article. For more information on the public hearing, refer to **Supplement 2**  Supplement 2. Source report for this article

Paper: PMC10352010
